Source: Rummagene, which extracts columns of genes from supplementary tables. Genes are given as human symbols even where the study used another organism, and not in the table's order.

Genes (22): CCL2 CCL3 CCL4 CCL5 CXCL10 CXCL8 EGF IGFBP1 IL10 IL13 IL15 IL17A IL18 IL2 IL4 IL5 IL6 IL7 IL9 PGF SERPINE1 VEGFD
Column: Table_1.DOCX-0-age_versus
Caption: VEGF-C (Spearman r −0.3105), and FGF-b (Spearman r −0.34), and G-CSF (Spearman r −0.31, **Supplementary Table 1**)  Click here for additional data file

Paper: PMC6603180
